Paper: PMC8900328
Source: Rummagene, which extracts columns of genes from supplementary tables. Genes are given as human symbols even where the study used another organism, and not in the table's order.

Column: 13059_2022_Article_2630.nxml--Strain_time_points
Genes (6): CRYBG1, CD82, MMP11, SDCBP, ST7, DENND2B
